Paper: PMC9932115
Gene lists read by software from the paper's tables and supplementary files (Rummagene). Names were converted to human gene symbols, whatever the organism studied; row order is not kept.

Column: mmc7.docx-0-Gene
Caption: Table S7: The top 5% InDels enriched genes between upright and pendulous comb chicken
Genes (747): SLC2A13, SYNE2, ERC1, RBMS1, SPTLC3, AKAP13, C8orf34, TSPAN4, FMN2, CMSS1, IQSEC1, ASAP1, ADARB2, PDE1A, CTNNA3, EPHA4, PRKAG2, PDZRN4, CRACD, ZNF804B, COBL, MPP7, MAGI2, TENM1, SPAG16, NKAIN3, BBS9, OXR1, MAN1A2, UTRN, TENT4A, LDB3, ENOX1, CACNA1B, SEMA6D, HLCS, CHCHD3, SYNE1, MOCOS, PARD3B, ANK3, SDK1, EPHA3, TTC27, ARHGAP15, ARID2, SLC10A7, TRDN, PLXNA2, POLA1, LRRC4C, NCKAP5, CHST8, COL22A1, NRXN1, FUT8, AUTS2, MIB1, ACSS3, TSNARE1, JAKMIP1, FRY, NBAS, JARID2, PTK2, ZNF407, FGF14, LMBRD1, PTPRM, CACNA1H, PDE3A, PCCA, ARPP21, GPC1, SLC35F3, WDR27, NPAS3, MECOM, CELSR1, PTPRN2, DAB1, KLHL29, XKR4, PRKG1, MAPK10, PLD5, TMTC2, DLG2, NKAIN2, FTO, ITGA9, GRIK4, UCHL3, SUPT3H, GRM7, EPHA6, INPP4B, ZFAND3, PTPRK, CPNE4, ZNF385D, LSAMP, COL19A1, RAPGEF2, FGF12, FHIT, RALYL, SLC25A21, GLIS1, GPC2, SCAPER, SMAD1, PCDH9, UNC5C, SNX25, CAMTA1, MALRD1, DOCK3, PLPP4, SORCS1, ATXN10, DCLK1, ZMIZ1, FRYL, RARB, DLGAP1, PRDM16, TAFA5, NOX4, SHANK2, B3GALT1, MYO3B, PTPN3, PPARGC1A, ADK, ARHGEF9, NHS, MOG, POU2F1, KCNIP4, GRM8, ADGRL2, PATJ, LRMDA, TBC1D5, PCDH11X, AFG2A, CLASP2, CREB5, NOL4L, CNOT1, NHSL1, GALNTL6, RBMS3, SORBS2, SCN5A, FBRSL1, SGCZ, MAD1L1, UST, TENM2, PIP4K2A, ARHGEF7, NTRK3, TAF4B, SCAF8, ABLIM1, ME1, CUBN, NLGN4Y, TNKS, SOX6, CLASP1, ARHGAP33, HERC2, JMJD1C, WDFY3, CDK17, ITPR2, KMT2C, NEBL, OTUD7A, PALLD, USP9Y, IRAG1, EML1, MTHFD1L, SULF2, NEGR1, ACER3, SLC35F1, ESRRG, ZNF804A, ATP9B, PDE1C, SEMA3A, EHBP1, CACNA2D2, CUX1, ZNF536, NRXN3, FNBP1, PDE11A, SYNGAP1, BRF1, OBSCN, SYN3, GPC5, SLC24A3, FSTL4, NTM, F13A1, NAV2, DNAH8, GAB1, RAD51B, EBF1, COL4A6, TLL1, EXD3, METTL22, OSBPL5, SFMBT2, LIMCH1, SCUBE1, REPS1, DENND1B, DSCAM, GDPD5, FBXL7, DAB2IP, MAP2, THSD7A, KIAA1549, FHOD3, MYLK, NRG3, THSD7B, GRID1, GALNT18, TBC1D22A, MED13L, SHROOM3, CDH11, SPATA13, ADGRL3, GSK3A, IL1RAPL2, TRPS1, TRPC4, PLCE1, GRIP1, RPS6KA3, SIPA1L1, GPR158, RYR2, ARHGEF4, HDAC4, FOXP2, DACH2, MED27, FREM2, EYS, NCAM2, HTR2C, MCF2L, ZNF516, GLI3, SMYD3, TNRC6C, NR3C2, EYA4, DTNA, QKI, FRMD4A, RNGTT, CDC42BPA, MCF2L2, COL25A1, RP1, CTBP1, TOX3, COL23A1, LTK, GULP1, DDX10, MOB2, PIK3C2G, LCLAT1, ZNF827, PLXNB2, GNAS, DST, ESRRB, CDH13, BMPR1B, RGS7, GRIP2, GALNT17, LAMA2, PTPN12, ROBO1, PPARA, CACNA1D, USP47, ARHGAP18, RASGEF1A, NEO1, MLLT10, PAK5, FARS2, NSD2, CELF2, KIF26B, KIRREL3, GABRB2, MYO10, EPB41L2, ATP2B2, CADM1, FCHSD2, SYN2, KLHL1, DOCK1, SNTG2, CCDC178, RABGAP1L, LARGE1, MAGI1, WDPCP, DGKB, MAML3, KLF12, SYT14, HCN4, GRID2, CADPS, KIF13A, KCNQ1, ADCY6, RPS6KA2, ADGRA1, MYT1L, POLN, MOBP, RAPH1, TUB, KCNH1, VAV3, FSHR, CACNA2D1, AKAP6, APP, DENND2B, CRPPA, ZFYVE28, ANKRD44, PLEKHA7, ARHGAP6, SOX5, SIPA1L2, POU6F2, AMMECR1, LRP8, CDH18, QTGAL, ALS2, ASIC2, VTI1A, LRP5, USP54, SGCG, PHLPP1, TRAPPC9, IQCM, MICAL2, SH3D19, GRM1, BMPR1A, SPIRE1, TACC2, BICD1, TUSC3, BCAS3, RGS6, SLIT2, OTOG, FRMPD4, DYNC1I1, CTNNA2, KCNB2, HIVEP3, CTBP2, BIRC6, AGAP1, CTNND2, RIMS1, ZFHX3, ADAMTS17, MYO16, CA10, BCKDHB, KCNIP1, PKHD1, MIPOL1, RAG2, FOXN3, GRIN2A, TENM3, TBXAS1, STK3, CTDP1, RANBP17, ZFPM2, FRAS1, CNTN4, PLCB4, MTUS2, FAT3, KHDRBS2, ASTN2, ANO10, ABTB2, CPED1, LTBP1, MACROD2, COL26A1, CDH12, NLGN1, ULK4, BRSK1, SLIT3, RIMS2, THADA, PTPRF, ROBO2, DOCK10, PDE5A, DPP10, KDM6A, SYNE3, PTPRG, ABI3BP, RASA3, PRKN, TIAM1, SLC9A9, SGCD, DACH1, PRKCE, CENPP, CSMD3, SYT1, CACNA1C, TTC7B, ADAMTSL3, VSTM2B, CSPP1, CDH4, LRRC7, CEP112, MGMT, ABCC8, CDKAL1, MPHOSPH10, SHANK3, FGD3, AFDN, PPP1R12A, ZPLD1, FGFRL1, NAV3, RBFOX1, ELMO1, BRIP1, TMEM131, PLCL1, CNTN5, GABBR2, PACRG, ADCY2, LMBR1, FSIP1, IGF1R, SNTG1, JAZF1, NALCN, RORA, PTPRR, RALGPS2, PCDH15, ARHGAP21, GMDS, FGGY, FGFR2, ABTB3, KCNH5, PIEZO2, NFX1, ENAH, DOCK4, ANKS1B, LAMA3, MAF, ZBTB20, MBOAT2, RAPGEF4, PREX2, TRHDE, KCNMA1, ARID1B, SH3RF3, BABAM2, CHN2, BMP2, LRRTM4, SRGAP1, COG5, ANAPC10, SLC4A11, PTPRT, LARS2, NELL2, LRCH1, LRP1B, PAPPA, XYLT1, RALGAPA1, FOXP1, DISC1, TTC29, PCNX2, STXBP5L, PDE10A, MICAL3, SORCS2, NFIA, SUGCT, LDLRAD3, STARD13, COP1, LUZP2, LDB2, DPH6, SPOCK3, RELN, PTPRO, BANK1, IL1RAPL1, ATRNL1, PIGN, CAMK1D, RUNX1, SHISA6, GADL1, ADGRB3, NCOA2, SULF1, CPS1, CSMD2, TMTC1, GPC6, TCF12, TRAK1, CSMD1, ZNRF3, PEPD, GABRG3, CAMSAP2, ABCA13, SPATS2L, USP25, TMEM132B, MICU2, SGMS1, CFAP92, ANK2, EXOC2, HIVEP1, LHFPL3, MSI2, PPP3CA, SEMA5B, DGKH, SH3KBP1, TMEM117, CACNB2, SORCS3, VGLL4, TRABD2B, ANKRD28, SRPK2, RAPGEF5, GALNT2, CHST11, GPHN, ERBB4, FARP1, ATP11A, CNTNAP5, SPOCK1, DIAPH2, DMD, ATXN1, ASCC3, VWA8, MID1, NAALADL2, ERC2, ANO4, DAAM2, NECTIN3, HECW1, DYRK1A, CDK14, CCSER1, CADM2, SBF2, TLL2, TBC1D1, ZNF385B, KIAA1217, DLGAP2, SERGEF, CRB1, CHRM3, PCLO, TMEM178B, MEGF11, EXOC4, MYCBP2, LMO7, USH2A, ADAM12, ADAMTSL1, PHACTR1, ATP8A2, NALF1, ZNF423, CABCOCO1, KCNQ5, PLEKHA5, DLC1, TENM4, EXOC6B, PPFIA2, DPF3, PTPN13, ITSN1, MDGA2, BICC1, STOX2, PARD3, TLN2, XKR6, TBL1X, PLCB1, CORIN, MBD5, ARHGAP42, KIF14, CADPS2, GFRA1, DCBLD2, RERE, NME7, KCNK2, CNTNAP2, CLSTN2, SPON1, JADE1, MPPED2, SCFD2, ABLIM2, TBCD, INPP5A, ARHGAP24, NRCAM, MSRA, CNKSR2, TTC28, CEP85L, GAREM1, ST6GALNAC3, EYA2, AGBL1, CACNA2D3, ARFGEF1, FGF13, DNM3, SASH1, LRBA, NBEAL1, PPP2R2C, HS6ST3, ABCC4, EVL, BEND5, EPHA5, INPP4A, GRB10, NBEA, TBCK, AFF3, DGKI, MAML2, ATG7, KCND2, VPS13B, SEMA5A, CARMIL1, TNS3, MAN1A1, TRIO, DIAPH3, KALRN, TAFA1, MAST2, EEFSEC, WWOX, LPP, HDAC9, DPP6, PLXDC2, TMEM108, ARVCF, PPHLN1, GREB1L, TCF7L2, TTLL5, PLXNA4, DIP2C, DHRSX, IMMP2L, TFPI, HS3ST5, LDLRAD4, TDRD3, DLG1, EPB41L4B, TULP4, CASK, KCNH7, SLC4A4, APBB2, FNDC3B, ZNF521

Column: main.nxml--Gene
Caption: as potential candidate genes responsible for egg production performance of PC and UC chicken (**Table 2**)  Candidate genes for egg production performance between upright and pendulous comb chickenPC_onlyCAMK1DCLSTN2MAST2PIK3C2GTBC1D1STK3ADGRB3PPARGC1A
Genes (8): ADGRB3, STK3, MAST2, PPARGC1A, CLSTN2, PIK3C2G, CAMK1D, TBC1D1

Column: mmc8.docx-0-Gene
Caption: Table S8: Gene list intersection between RNA-seq and WGS analysis
Genes (30): ST6GALNAC3, MYCBP2, PPARGC1A, DGKI, STK3, THSD7B, TBC1D1, COL22A1, SLC10A7, FOXP2, VSTM2B, HLCS, MAST2, KCNB2, CAMK1D, MACROD2, ADK, ZNF804A, ADGRB3, SPATS2L, ATXN10, EXOC2, PIK3C2G, CNTN4, TBC1D5, ANO4, RASGEF1A, EPHA3, CLSTN2, DOCK10

Column: mmc1.docx-0-Gene
Caption: Table S1: Specific primers used for qPCR validation
Genes (13): C1QTNF8, GMNC, CRH, EVI2A, RARRES1, GAPDH, PCDH7, TENT5D, PDGFRA, JCHAIN, AMN, CAMK1D, ONECUT3
